Gene lists read by software from the paper's tables and supplementary files (Rummagene). Names were converted to human gene symbols, whatever the organism studied; row order is not kept.

Genes (2153): A2M, ABAT, ABCA3, ABCA5, ABCA6, ABCB8, ABCB9, ABCC10, ABCF1, ABCG4, ABHD13, ABHD14A, ABHD17A, ABLIM3, ABRACL, ABRAXAS1, ACAP3, ACBD6, ACKR5, ACOT11, ACOT6, ACOX2, ACP6, ACRBP, ACSF2, ACTL7A, ACTMAP, ACTR10, ACY3, ADAM17, ADAM20, ADAM32, ADAMTS16, ADAMTSL3, ADAMTSL4, ADAR, ADARB1, ADCK5, ADGRG1, ADGRG2, ADI1, ADIRF, ADORA2A, ADRB3, AGAP2, AGAP3, AGAP6, AGGF1, AGPAT1, AGTPBP1, AHDC1, AHNAK2, AIDA, AIMP1, AK9, AKAIN1, AKAP17A, AKAP19, AKIRIN1, AKR1C3, AKR7L, ALG11, ALKBH8, AMACR, AMD1, AMDHD1, AMER1, AMIGO1, AMY2B, ANAPC1, ANAPC2, ANGEL2, ANGPTL4, ANKDD1A, ANKHD1, ANKHD1-EIF4EBP3, ANKLE2, ANKRD11, ANKRD13D, ANKRD18B, ANKRD23, ANKRD36, ANKRD36C, ANKRD39, ANKRD42, ANKRD45, ANKRD49, ANKRD50, ANKRD52, ANKRD53, ANKRD61, ANKS3, ANKS4B, ANKS6, ANKZF1, AOPEP, AP2M1, AP3S2, AP5B1, APBB1, APOD, APPL1, ARHGAP1, ARHGAP12, ARHGAP19, ARHGAP39, ARHGAP42, ARHGEF12, ARHGEF25, ARID1A, ARID2, ARID3B, ARID5A, ARIH2, ARL10, ARL17A, ARL17B, ARL2BP, ARL6IP4, ARL6IP5, ARMC10, ARPC4, ARPC5, ARPC5L, ARPP19, ARRDC1, ASAP1, ASB14, ASCC2, ASF1A, ASPH, ASPNAT, ASPSCR1, ATAD1, ATAD5, ATAT1, ATCAY, ATF6B, ATG3, ATG4C, ATG9A, ATL1, ATM, ATMIN, ATN1, ATOH8, ATP1B2, ATP5F1A, ATP5F1E, ATP5MC3, ATP5ME, ATP5MGL, ATP5MK, ATP5PD, ATP5PO, ATP6V0A2, ATP6V0D1, ATP6V1B2, ATP6V1E1, ATP6V1F, ATP6V1G2, ATP7A, ATP9B, ATPSCKMT, ATR, ATRIP, ATXN2L, ATXN7L1, ATXN7L2, ATXN7L3B, AVPR1A, B2M, B3GALT1, B3GLCT, B3GNT2, B4GALNT1, B4GAT1, BACE1, BAG4, BAG5, BAHD1, BBIP1, BBS10, BBS12, BCAP31, BCL2, BCL9L, BCLAF3, BCO2, BCR, BDH1, BDH2, BDP1, BEX2, BEX3, BGN, BIN3, BIVM, BLTP1, BMI1, BMP1, BMP8A, BMP8B, BMPR2, BMS1, BNC2, BNIP3, BNIP3L, BOD1, BPTF, BRAF, BRCC3, BRD1, BRD10, BRD2, BRD4, BRF1, BRIP1, BRK1, BSN, BTBD18, BTBD8, BTN3A2, C11orf96, C12orf56, C12orf57, C14orf119, C14orf132, C15orf62, C18orf21, C18orf54, C19orf47, C1QC, C1orf122, C20orf96, C2CD2, C2CD2L, C2CD3, C2CD4C, C2orf72, C3orf38, C3orf62, C3orf80, C4orf54, C5AR1, C6orf120, C6orf47, C8orf76, CA5B, CA8, CAB39, CACNA1A, CADPS, CALM2, CALM3, CAMK2N2, CAMLG, CANT1, CAPN8, CAPNS2, CAPRIN1, CAPZA2, CARHSP1, CARM1, CARMIL3, CARNS1, CASC3, CASP4, CAVIN4, CBFA2T3, CBX6, CC2D2B, CCDC112, CCDC120, CCDC125, CCDC127, CCDC142, CCDC149, CCDC180, CCDC183, CCDC186, CCDC190, CCDC192, CCDC30, CCDC43, CCDC57, CCDC66, CCDC7, CCDC71L, CCDC85C, CCDC91, CCDC92, CCNE2, CCNF, CCNI2, CCPG1, CCSER1, CCZ1B, CD2BP2, CD5, CD68, CDC123, CDC16, CDC26, CDC42BPA, CDH22, CDH5, CDK10, CDK12, CDK15, CDK5R1, CDS1, CEBPG, CEBPZOS, CELF3, CEMP1, CENATAC, CENPP, CENPX, CEP112, CEP15, CEP19, CEP20, CEP295, CEP57, CEP72, CEP78, CEP95, CEP97, CERKL, CES3, CES4A, CETN2, CFAP119, CFAP43, CFAP54, CFAP65, CFAP96, CFAP97D1, CFB, CFP, CGN, CHAF1B, CHCHD2, CHCHD7, CHD1, CHD1L, CHD2, CHD6, CHD9, CHM, CHMP1B, CHRM4, CHST9, CHSY1, CHURC1, CIB1, CIITA, CIP2A, CISD1, CISD2, CIZ1, CKAP5, CKB, CLCF1, CLCNKB, CLDN15, CLDN20, CLDN34, CLDN5, CLEC5A, CLGN, CLIC1, CLK2, CLN3, CLSTN2, CLTB, CMKLR2, CMPK1, CMTM4, CMTR2, CNKSR1, CNKSR2, CNNM3, CNOT10, CNOT6L, CNOT7, CNPY1, CNST, CNTF, CNTN2, COG1, COG5, COMMD3, COMMD8, COP1, COPB2, COPG2, COPRS, COPS7B, COQ10B, COQ7, CORO1B, CORT, COX11, COX19, COX20, COX4I1, COX5A, COX5B, COX6C, COX7A2, COX7A2L, COX7B, COX7C, COX8A, CPLANE1, CPLX2, CPLX3, CREBL2, CREBRF, CRIP2, CRIP3, CRK, CRLF3, CRPPA, CRTC3, CRYGS, CRYZL1, CSE1L, CSK, CSNK1D, CSNK2A3, CSTF2T, CTBP2, CTC1, CTDSPL2, CTIF, CTNND1, CTR9, CTSS, CTXN2, CTXN3, CUEDC1, CUL4B, CUL9, CUX1, CUZD1, CX3CR1, CXCR6, CXXC5, CXorf38, CYB561D1, CYB5R1, CYB5R5, CYC1, CYCS, CYP2F1, CYP2R1, CYP2U1, CZIB, DAB1, DAD1, DAXX, DBI, DBNDD2, DCDC2B, DCTN3, DCTN6, DCTPP1, DCXR, DDIT4, DDO, DDOST, DDX10, DDX19B, DDX41, DDX47, DDX51, DDX53, DEAF1, DENND4A, DENND4B, DENND4C, DENND5B, DENND6B, DGCR6, DHRS13, DHX36, DIABLO, DIP2A, DIPK1B, DIPK2A, DLAT, DMAC1, DMAP1, DMPK, DMWD, DMXL2, DNAAF5, DNAJB9, DNAJC19, DNAJC21, DNAJC27, DNAJC28, DNAJC9, DNASE1L2, DNHD1, DNLZ, DNM3, DNMT1, DOLK, DONSON, DORIP1, DPY19L1, DPY19L4, DRC10, DRC8, DRG1, DSTN, DTHD1, DTX1, DTX3, DUSP11, DUSP23, DUSP8, DVL3, DXO, DYNC1H1, DYNC1I1, DYNC2H1, DYNLT2B, DYNLT3, DZIP3, EAPP, EBNA1BP2, ECI2, EDC3, EDEM3, EEF1A1, EEF1B2, EEF1E1, EEF2, EEIG1, EFCAB10, EFCAB12, EFCAB7, EFNA1, EFR3A, EHBP1L1, EHMT2, EI24, EID1, EIF1AX, EIF2S1, EIF3C, EIF3G, EIF3M, EIF4A2, EIF4E, EIF4ENIF1, EIF5A, EIF6, ELAPOR2, ELP5, EMC4, EME2, EMILIN3, EMSY, ENDOD1, ENDOG, ENOPH1, ENTPD6, ENTPD7, EOGT, EP400, EPB41, EPHA1, EPHB4, EPM2AIP1, EPS15L1, EPS8L2, ERCC6L2, ERO1A, ERVH48-1, ERVW-1, ESCO1, ETF1, ETFBKMT, ETFRF1, ETS2, EVA1C, EXO5, EXOC7, EXOSC4, EYA3, FABP5, FAM131C, FAM133B, FAM13C, FAM153A, FAM161A, FAM162B, FAM171A2, FAM180B, FAM193A, FAM204A, FAM20C, FAM217B, FAM220A, FAM221B, FAM222B, FAM228B, FAM229A, FAM229B, FAM234A, FAM47E, FAM86B1, FAM90A1, FAM91A1, FANCA, FANCC, FANCF, FANCG, FAR1, FARSA, FASN, FASTKD1, FAT4, FBLL1, FBRSL1, FBXL18, FBXL5, FBXO11, FBXO27, FBXO34, FBXO36, FBXO41, FBXO45, FBXO8, FBXW7, FCGR2A, FCGR3A, FEM1B, FEN1, FEZ1, FHIP2B, FHOD3, FKBP11, FKBP2, FLVCR1, FMNL1, FMNL3, FNIP1, FOLR2, FPR1, FPR3, FREM1, FRMD5, FRMPD3, FRMPD4, FRRS1L, FSD2, FSIP2, FTO, FUNDC2, FUT7, FUT9, FZD4, FZD6, G3BP2, GABARAPL1, GABRB2, GABRD, GABRG2, GAD1, GAD2, GAK, GANC, GAPVD1, GARIN1A, GARIN2, GARIN6, GARRE1, GATAD2A, GATM, GBA1, GCA, GCC1, GCNA, GCNT4, GDAP1L1, GET3, GFOD2, GGH, GGPS1, GGTA1, GHITM, GHRL, GIGYF1, GIGYF2, GIT2, GK3, GLCE, GLI4, GLIPR1L1, GLIPR1L2, GLMP, GLRX5, GMFB, GMNN, GNA14, GNAI1, GNG2, GNPDA2, GNRH2, GOLGA1, GOLGA8N, GOLGB1, GOLIM4, GOT1, GP1BA, GPATCH11, GPATCH3, GPATCH4, GPATCH8, GPM6A, GPR135, GPR148, GPR158, GPR18, GPR4, GPR75, GPR87, GPRASP1, GPSM3, GPX4, GRAMD1C, GREM1, GREP1, GRIA2, GRIK5, GRIN3A, GRINA, GRPEL2, GRSF1, GSTK1, GSTO1, GTF2A1, GTF2F2, GTPBP2, GUK1, GUSB, GYPB, H1-10, H1-6, H2AZ1, H2BC4, H3-5, HACL1, HAUS2, HAUS3, HAUS5, HAX1, HDGF, HDIP1, HECTD2, HECTD4, HEMK2, HENMT1, HES4, HEXA, HEXD, HEXIM1, HEYL, HFM1, HHEX, HIBCH, HIGD1A, HIGD2A, HINT1, HK1, HLA-DMB, HLA-E, HM13, HMGB1, HNRNPF, HOOK3, HPDL, HRH1, HS3ST4, HSBP1, HSF1, HSF2BP, HSPA13, HSPA14, HSPB8, HTD2, HTRA1, HTT, HYAL3, HYKK, HYPK, IARS1, ICA1L, ICE1, ICE2, IDH3A, IDNK, IDUA, IFI16, IFNAR1, IFNE, IFNK, IFNLR1, IGIP, IL10RB, IL17RA, IL1RAP, IL3RA, ILF2, IMP3, INAFM1, INF2, INSYN1, INSYN2B, INTS1, INTS11, INTS3, INTU, IQSEC2, IRF1, IRF2BP1, IRS1, ISCA1, ITFG1, ITGA2, ITGAM, ITGB1, ITGBL1, ITIH3, ITM2B, ITPRIP, ITSN1, ITSN2, IWS1, JAKMIP2, JAKMIP3, JRKL, JUNB, KANTR, KAT6B, KBTBD12, KBTBD2, KBTBD3, KBTBD6, KCNAB3, KCNB1, KCNG2, KCNQ5, KCTD11, KCTD20, KCTD4, KCTD6, KCTD8, KDM2A, KDM4B, KDM4D, KDM6B, KEL, KGD4, KIAA0232, KIAA0825, KIAA1191, KIAA1328, KIAA1586, KIAA1671, KIAA2013, KIF21A, KIF26B, KIF27, KIF5B, KIF5C, KIFBP, KLC2, KLHL11, KLHL12, KLHL28, KLHL29, KLHL3, KLHL6, KLHL8, KLRD1, KLRK1, KMT2B, KMT2D, KPNA5, KRTCAP3, KSR2, KYAT1, L1CAM, L1TD1, L3MBTL1, LAGE3, LAMA5, LAMB3, LAMTOR2, LAMTOR5, LANCL1, LARP1, LARP6, LATS1, LAYN, LBHD1, LCOR, LDLRAP1, LEAP2, LEMD3, LENG8, LEO1, LETM2, LIMK2, LIN52, LINGO3, LMBRD2, LMLN, LMNTD1, LMNTD2, LMTK3, LOC124900286, LOC124904542, LONRF1, LPAR5, LPCAT3, LPCAT4, LPGAT1, LPL, LRATD1, LRBA, LRCH2, LRFN3, LRFN4, LRIG2, LRP1, LRRC19, LRRC20, LRRC37B, LRRC3B, LRRC46, LRRC58, LRRD1, LRRK2, LRRTM3, LSM8, LTAP1, LTO1, LUM, LYG1, LYNX1, LYPD6, LYSMD2, LYSMD3, LYST, LZIC, MAB21L3, MACIR, MADD, MAFG, MAFK, MAGED1, MAGEF1, MAGEH1, MAL2, MALT1, MAML1, MAMSTR, MAN2A2, MANEAL, MAOA, MAP3K3, MAP7D2, MAPK12, MAPK1IP1L, MAPK7, MAPRE2, MARCKSL1, MAST1, MAU2, MBNL2, MC1R, MCM3AP, MCPH1, MCRIP1, MCRIP2, MCRS1, MDM4, MEA1, MECP2, MED8, MEGF11, MEP1B, METTL14, METTL9, MEX3B, MFAP1, MFAP5, MFF, MFSD2A, MGA, MGAM, MGAT1, MICAL2, MICAL3, MICOS13, MID1IP1, MIDEAS, MIEF2, MIEN1, MIER2, MIER3, MINK1, MIPOL1, MKKS, MLF1, MMADHC, MMP23B, MMUT, MNDA, MOB2, MOCS2, MORC4, MORF4L1, MORF4L2, MORN2, MPC2, MPHOSPH8, MPP1, MPZL3, MRFAP1L1, MROH1, MRPL12, MRPL15, MRPL21, MRPL24, MRPL35, MRPL39, MRPL41, MRPL44, MRPL46, MRPL49, MRPL50, MRPL57, MRPS26, MRPS28, MSL2, MSS51, MST1, MTERF3, MTF2, MTMR12, MTOR, MTURN, MTX3, MUC12, MUC20, MX2, MXRA7, MYADM, MYBPC1, MYCBP, MYL12B, MYO18A, MYOZ1, N4BP2L2, NAA15, NAA30, NAA38, NAA60, NAA80, NAB1, NABP2, NACAD, NACC1, NAE1, NALF1, NANOG, NAP1L2, NAP1L3, NAP1L5, NAPB, NAPEPLD, NAPG, NARF, NARS1, NAV2, NAXD, NBEAL1, NBR1, NCAM2, NCAPD3, NCK1, NCKIPSD, NCOA6, NCOR1, NCOR2, NDST2, NDUFA1, NDUFA12, NDUFA13, NDUFA2, NDUFA5, NDUFA6, NDUFA8, NDUFAF4, NDUFB1, NDUFB10, NDUFB11, NDUFB3, NDUFB9, NDUFC2, NDUFS4, NDUFS6, NDUFS8, NDUFV2, NECAP2, NECTIN3, NEDD8, NEGR1, NEIL2, NEK10, NEK9, NEMF, NEU1, NEURL4, NEUROD1, NEUROD2, NFKBIL1, NFRKB, NFU1, NFXL1, NGB, NGRN, NHLRC2, NHP2, NHS, NICOL1, NIPSNAP3A, NKAPL, NKIRAS1, NLGN4Y, NME2, NME6, NMT2, NOC2L, NOC3L, NOL11, NOL7, NOL8, NOP2, NOS1AP, NOTCH1, NPFF, NPIPA1, NPIPB2, NPIPB4, NPIPB5, NPLOC4, NPM1, NPM2, NPTN, NQO1, NR1D1, NR2C2, NR2C2AP, NR3C2, NRAS, NRDE2, NRG2, NRIP1, NSD3, NSG2, NSMCE1, NSMCE2, NSUN6, NSUN7, NT5C3B, NTN5, NTPCR, NUDCD1, NUDT16, NUDT21, NUDT4, NUMB, NUP210, NUTM2A, NUTM2D, NUTM2F, NVL, NWD1, NXN, NXPH2, NYAP1, OAF, OBI1, OCLN, OGFOD3, OLA1, OLFM1, OPA1, OPCML, OR10AD1, OR2AE1, OR52W1, ORC5, OTUD4, OTUD7A, P2RY1, P2RY13, PACS1, PACS2, PALM3, PAPOLB, PAPSS1, PAQR7, PAQR8, PARD6G, PARK7, PARP15, PARP16, PASK, PATE4, PBOV1, PBX2, PCBD1, PCBD2, PCCA, PCDH7, PCDHAC2, PCDHGA1, PCDHGA12, PCDHGA7, PCDHGA8, PCDHGB3, PCDHGB6, PCGF5, PCMT1, PCMTD1, PCSK7, PDE5A, PDE6D, PDGFD, PDHB, PDIA6, PDP1, PDS5A, PEAK3, PEF1, PEG3, PEX13, PEX5, PFDN5, PGA5, PGAM1, PGBD4, PHAX, PHB2, PHC3, PHF19, PHF20L1, PHF3, PHF6, PHF8, PHIP, PHLDB3, PHOSPHO2, PIANP, PIAS3, PIGK, PIGL, PIK3CD, PIP4P1, PIP5K1C, PISD, PJA1, PKIA, PKIB, PKNOX2, PLAA, PLAC9, PLAGL2, PLCD1, PLCG1, PLCG2, PLEC, PLEKHA2, PLEKHA6, PLEKHA7, PLGLB1, PLIN4, PLRG1, PLXNA3, PLXNA4, PLXNB1, PLXNB2, PMP2, PNISR, PNMA1, PNMA2, PNMA3, PNMA5, PNMA6F, PNPLA8, PNRC2, POC1B-GALNT4, PODXL2, POGZ, POLR2K, POLR3C, POMP, POP7, POU2F1, POU5F2, POU6F1, PP2D1, PPAT, PPFIA3, PPFIA4, PPIA, PPIB, PPIG, PPIL1, PPIP5K1, PPP1CA, PPP1CB, PPP1R35, PPP1R3E, PPP2R2A, PPP2R2B, PPP6R1, PPT1, PRAF2, PRC1, PRDX2, PRDX3, PRDX5, PREB, PREPL, PRKAA2, PRKDC, PRKN, PRKX, PRNP, PROS1, PROSER1, PRPF18, PRPF3, PRPF39, PRR12, PRR36, PRRC2A, PRRT1, PRRT2, PRRT3, PRSS51, PSAP, PSG1, PSG4, PSIP1, PSMB6, PSMB7, PSMB8, PSMC2, PSMD13, PSMD2, PSTK, PTAR1, PTEN, PTPN11, PTPN14, PTPRCAP, PTPRM, PTTG1IP, PURB, PURG, PVALEF, PWWP3A, PXK, PYM1, R3HCC1L, R3HDM2, R3HDM4, RAB11B, RAB12, RAB26, RAB33A, RAB33B, RAB37, RAB39B, RAB3IP, RABGGTB, RABL2A, RABL6, RADIL, RAF1, RAI1, RALB, RALGAPA1, RALGAPB, RAN, RANBP10, RANBP2, RANBP6, RAP2B, RAPH1, RARG, RASA2, RASA4B, RASEF, RAVER2, RBFOX3, RBM10, RBM11, RBMXL1, RBMXL3, RBPJ, RBPMS, RC3H1, RCAN1, RCC2, RCCD1, RCHY1, RCN2, REEP5, RELA, REPS1, RESF1, RETREG2, RFESD, RFK, RFX1, RFX7, RFXAP, RGL2, RGL4, RGMA, RGS10, RGS5, RHCG, RHOT1, RICTOR, RIN1, RIOK1, RIOX2, RIPPLY2, RLIG1, RLIM, RMDN1, RMND5A, RMP64, RNASE4, RNASEH1, RNASEL, RNF113A, RNF144A, RNF149, RNF152, RNF222, RNF227, RNF34, RNF41, RNF44, RNF6, RNPC3, RO60, ROMO1, RORB, RPA2, RPL10A, RPL11, RPL13, RPL13A, RPL15, RPL23, RPL26, RPL27, RPL27A, RPL29, RPL32, RPL35, RPL35A, RPL38, RPL39, RPL41, RPL8, RPN1, RPP25L, RPS10-NUDT3, RPS14, RPS15A, RPS19BP1, RPS21, RPS23, RPS3, RPS3A, RPS6, RPS6KL1, RPS7, RPS8, RPTOR, RSL24D1, RSPH9, RTEL1, RTL1, RTL5, RTN4RL1, RTP5, RUSC2, RWDD2B, RXRB, RYK, RYR2, S100A1, S100A13, S100A4, S100A6, S1PR3, SACM1L, SAE1, SAFB2, SAMD4B, SAMTOR, SANBR, SASS6, SATB1, SBDS, SBK1, SBNO1, SCAF4, SCAF8, SCAMP4, SCAMP5, SCAND1, SCARA3, SCART1, SCG5, SCHIP1, SCN3B, SCOC, SCP2, SCUBE3, SCYL1, SDE2, SDHB, SEC11A, SEC14L1, SEC16A, SECISBP2, SELENOF, SELENON, SELENOW, SEMA3E, SEMA4B, SEMA6C, SERP2, SERPINA3, SETD1B, SETD2, SETD5, SETDB1, SETDB2, SETMAR, SF1, SF3A2, SF3B5, SF3B6, SFMBT1, SFT2D2, SGCZ, SGSM2, SGTB, SH2B1, SH2B2, SH2D4B, SH2D5, SH3GL1, SH3RF1, SH3TC2, SHC1, SHE, SHISA8, SHISA9, SHISAL1, SHOC1, SHPRH, SHTN1, SIAH2, SIDT2, SIGLEC16, SIMC1, SIRT7, SIVA1, SKA2, SKIC3, SLC10A5, SLC13A3, SLC16A14, SLC19A2, SLC22A23, SLC25A18, SLC25A22, SLC25A34, SLC25A4, SLC25A46, SLC26A11, SLC28A2, SLC2A11, SLC35C1, SLC36A4, SLC37A3, SLC38A10, SLC38A6, SLC38A8, SLC41A1, SLC47A2, SLC4A5, SLC52A2, SLC61A1, SLC66A3, SLC6A9, SLC71A1, SLC8A1, SLC9A8, SLC9B2, SLFNL1, SLIRP, SLIT3, SMARCA5, SMC6, SMCR8, SMG1, SMG5, SMIM11, SMIM13, SMIM15, SMIM26, SMIM30, SMIM32, SMIM34, SMIM45, SMTNL1, SMURF1, SMYD4, SNAI1, SNAP47, SNAPC3, SNAPC4, SNAPIN, SNCG, SNRPB2, SNRPD1, SNRPG, SNX12, SNX17, SNX3, SOCS5, SOD1, SOSTDC1, SOX12, SP140L, SPACDR, SPAG16, SPART, SPATA31F1, SPATA46, SPDYE5, SPG7, SPIB, SPIDR, SPINK6, SPINK9, SPRN, SPSB1, SPTBN2, SPTSSB, SPTY2D1, SRA1, SRD5A1, SRD5A3, SREBF2, SREK1, SRGAP1, SRGAP3, SRL, SRP14, SRP9, SRPRB, SRRM1, SRRM2, SRRM3, SRSF1, SRSF12, SS18, SS18L1, SSB, SSH2, SSNA1, SSR2, STARD13, STAT2, STK38, STOML2, STRADA, STRC, STRN3, STYX, SUB1, SUCLA2, SUFU, SULT1A3, SULT4A1, SUMO3, SUPT5H, SUPT6H, SUPV3L1, SURF4, SUZ12, SYAP1, SYCP2, SYF2, SYNGAP1, SYNM, SYT4, SZT2, TAC4, TACO1, TADA1, TADA2B, TAF3, TAF5, TAF9B, TAGLN3, TAOK3, TAPBP, TARS2, TARS3, TAS2R31, TAS2R40, TASOR, TBC1D2B, TBC1D8, TBC1D8B, TBCEL, TCAF2, TCEA1, TCEA3, TCEAL1, TCEAL5, TCEAL7, TCF12, TCF7L2, TDG, TENT2, TENT4A, TENT5C, TERF2IP, TET2, TEX10, TEX26, TEX30, TFDP1, TGIF1, TGM2, TGS1, THAP11, THAP5, THSD4, TIAL1, TIGD1, TIGD4, TIGD5, TIMM10, TIMM17A, TIMM8B, TIPE3, TK2, TKT, TLCD3A, TLR1, TLR10, TLR7, TM6SF1, TM9SF2, TMA7, TMC2, TMC8, TMCO1, TMED10, TMED9, TMEM120B, TMEM121, TMEM141, TMEM14C, TMEM150C, TMEM158, TMEM161B, TMEM170B, TMEM184A, TMEM184B, TMEM184C, TMEM192, TMEM198, TMEM201, TMEM212, TMEM215, TMEM220, TMEM231, TMEM250, TMEM256, TMEM258, TMEM26, TMEM35A, TMEM45A, TMEM70, TMEM72, TMEM81, TMEM9B, TMSB4X, TMTC1, TMTC4, TMUB1, TNRC18, TOM1L1, TOMM20, TOMM5, TOMM70, TONSL, TOPORS, TOR1AIP2, TP53I11, TPCN1, TPGS1, TPRG1L, TRA2A, TRAF6, TRAPPC11, TRAPPC2, TRAPPC8, TRAPPC9, TRARG1, TRIM11, TRIM16, TRIM22, TRIM23, TRIM37, TRIM4, TRIM73, TRIR, TRMT10C, TRMT2B, TRMT5, TRMT61B, TRNAU1AP, TRUB2, TSC2, TSC22D4, TSEN15, TSFM, TSLIG3B, TSNAX, TSPAN3, TSPYL1, TSPYL4, TSPYL6, TSSC4, TSSK4, TSTD2, TTBK1, TUB, TUBA1B, TUFM, TUG1, TUSC2, TUT4, TVP23C, TWF1, TXN, TXNDC5, TXNL4A, TYW1, U2AF1, U2AF1L4, UBALD2, UBAP1L, UBAP2L, UBB, UBE2E1, UBE2E3, UBE2G2, UBE2H, UBE2J1, UBE2O, UBE2Q2, UBE2V1, UBE2V2, UBE3B, UBE4B, UBL7, UBLCP1, UBN1, UBN2, UBQLN1, UBR1, UBXN2B, UBXN4, UCKL1, UCP2, UFC1, UGT8, UHRF2, ULK1, UMAD1, UNC45A, UPF2, UPF3A, UQCR11, UQCRB, UQCRFS1, UQCRQ, URM1, UROD, USF3, USP1, USP20, USP24, USP25, USP4, USP49, USP7, UTP11, UTP14C, UVRAG, UVSSA, VAC14, VAMP4, VAMP7, VANGL1, VASN, VAT1L, VBP1, VDAC1, VDAC2, VGLL4, VIRMA, VKORC1L1, VMA22, VOPP1, VPS13B, VPS25, VPS28, VPS37C, VPS4A, VPS52, VPS54, VSIG10, VWA2, VWA5B2, WASF2, WDPCP, WDR11, WDR27, WDR33, WDR6, WDR73, WDR75, WDR89, WDR90, WDR93, WDTC1, WNK3, WNT2B, WSB2, WWP2, XKR4, XKR7, XPA, XPO4, XPOT, XRCC3, XRCC6, YIF1A, YIF1B, YIPF5, YPEL5, YWHAB, YWHAQ, YY2, ZBED11, ZBED5, ZBTB18, ZBTB26, ZBTB34, ZBTB38, ZBTB4, ZBTB44, ZBTB6, ZBTB7A, ZC3H18, ZC3H4, ZC3H7A, ZC3H8, ZCCHC12, ZCCHC4, ZCCHC7, ZCRB1, ZDBF2, ZDHHC18, ZDHHC21, ZDHHC22, ZFC3H1, ZFHX2, ZFP36L1, ZFP36L2, ZFP69B, ZFP82, ZFPM2, ZFTA, ZFYVE9, ZGPAT, ZGRF1, ZHX1, ZIC1, ZIC4, ZIK1, ZKSCAN3, ZKSCAN4, ZMAT2, ZMAT3, ZMYM4, ZNF107, ZNF12, ZNF154, ZNF177, ZNF181, ZNF182, ZNF197, ZNF217, ZNF219, ZNF223, ZNF224, ZNF23, ZNF24, ZNF248, ZNF25, ZNF250, ZNF254, ZNF260, ZNF266, ZNF277, ZNF28, ZNF283, ZNF287, ZNF292, ZNF318, ZNF319, ZNF335, ZNF33B, ZNF347, ZNF354A, ZNF354B, ZNF358, ZNF383, ZNF394, ZNF395, ZNF396, ZNF397, ZNF398, ZNF417, ZNF420, ZNF428, ZNF43, ZNF438, ZNF44, ZNF445, ZNF454, ZNF469, ZNF470, ZNF471, ZNF491, ZNF507, ZNF517, ZNF518A, ZNF540, ZNF543, ZNF549, ZNF550, ZNF552, ZNF554, ZNF555, ZNF559, ZNF559-ZNF177, ZNF565, ZNF568, ZNF569, ZNF573, ZNF581, ZNF587B, ZNF589, ZNF592, ZNF593OS, ZNF606, ZNF611, ZNF615, ZNF622, ZNF625, ZNF630, ZNF649, ZNF653, ZNF654, ZNF655, ZNF66, ZNF667, ZNF669, ZNF675, ZNF680, ZNF681, ZNF69, ZNF692, ZNF7, ZNF70, ZNF700, ZNF717, ZNF749, ZNF764, ZNF783, ZNF787, ZNF799, ZNF808, ZNF814, ZNF816, ZNF829, ZNF841, ZNF844, ZNF846, ZNF852, ZNF892, ZNG1A, ZNG1C, ZNG1F, ZRSR2, ZSCAN16, ZSCAN30, ZSWIM1, ZYX
Column: 13104_2018_3594_MOESM2_ESM.xlsx-OutASD1C-Unnamed_71
Caption: This data is part of a large RNA-Seq repository on post-mortem human brain tissue (**3**)  Additional file 2. The constructed networks from the Parikshak et al. dataset [19]

Paper: PMC6050725 (part 4 of 8)
